Source: Rummagene, which extracts columns of genes from supplementary tables. Genes are given as human symbols even where the study used another organism, and not in the table's order.

Genes (6): CDKL5 DIP2A MECP2 RELN SHANK3 UBE3A
Column: fnmol-15-877609.nxml--Gene
Caption: Of the upstream regulators of mTORC1 identified (**Tables s 3**)  Upstream regulators of mTORC1 implicated in ASC that act as positive regulators of mTORC1 signalingSHANK3MECP2UBE3ATbr1CDKL5RELNDIP2A

Paper: PMC9241970
